Paper: PMC12658039
Gene lists read by software from the paper's tables and supplementary files (Rummagene). Names were converted to human gene symbols, whatever the organism studied; row order is not kept.

Column: 41598_2025_Article_26325.nxml-Table_4-Variable
Genes (12): BBS9, C12orf57, C2, C3, C4A, C5, C6, C7, C9, PLAC8, SUPT20H, TBL1XR1
